Source: Rummagene, which extracts columns of genes from supplementary tables. Genes are given as human symbols even where the study used another organism, and not in the table's order.

Genes (11): ATM, BARD1, BRCA1, BRCA2, CHEK2, MSH6, MUTYH, NF1, PALB2, RAD51C, RAD51D
Column: v1.xml-TABLE_2-Gene; CAS-9999-0-s002.docx-0-Reclassified_P_LP_variant

Genes (30): APC, ATM, BARD1, BRCA1, BRCA2, BRIP1, CDC73, CHEK2, MEN1, MLH1, MRE11, MSH2, MSH3, MSH6, MUTYH, NF1, NTHL1, PALB2, PMS2, POLE, PTEN, RAD50, RAD51B, RAD51C, RAD51D, RET, SDHA, SMARCA4, SPINK1, TP53
Column: CAS-9999-0-s001.docx-0-Gene

Paper: PMC13675117
